Gene lists read by software from the paper's tables and supplementary files (Rummagene). Names were converted to human gene symbols, whatever the organism studied; row order is not kept.

Genes (50): SLC15A3, SLC6A7, SLC36A2, SLC6A17, SLC38A8, SLC15A4, SLC1A4, SLC38A4, SLC15A1, SLC7A14, SLC7A9, SLC43A2, SLC43A1, SLC7A1, SLC38A5, SLC36A3, SLC15A5, SLC7A3, SLC66A3, SLC1A2, SLC6A15, SLC7A10, SLC36A4, SLC6A19, SLC15A2, SLC7A6, SLC38A3, SLC6A5, SLC38A7, SLC38A1, SLC6A20, SLC36A1, SLC7A7, SLC7A11, SLC7A8, SLC6A14, SLC7A2, SLC38A9, SLC6A9, SLC7A5, SLC7A4, SLC1A5, SLC66A2, SLC38A2, SLC1A7, SLC1A6, SLC66A1, SLC1A1, SLC16A10, SLC1A3
Column: 41598_2025_6356_MOESM13_ESM.xlsx-Sheet1-Supplementary_Table_3_Classification_of_amino_acid_AA_transporters_at_four_different_subcellular_localizations

Genes (27): SLC43A1, SLC6A9, SLC15A2, SLC7A2, SLC36A2, SLC15A3, SLC38A7, SLC36A1, SLC1A5, SLC15A4, SLC7A1, SLC1A7, SLC38A2, SLC1A3, SLC6A15, SLC1A4, SLC38A9, SLC38A1, SLC36A4, SLC7A8, SLC66A3, SLC66A1, SLC6A20, SLC66A2, SLC38A5, SLC43A2, SLC7A5
Column: 41598_2025_6356_MOESM13_ESM.xlsx-Sheet2-Supplementary_Table_3_Classification_of_amino_acid_AA_transporters_at_four_different_subcellular_localizations

Genes (13): SLC66A2, SLC7A7, SLC43A2, SLC7A6, SLC43A1, SLC66A3, SLC7A8, SLC7A10, SLC7A11, SLC7A1, SLC7A9, SLC7A5, SLC7A2
Column: 41598_2025_6356_MOESM13_ESM.xlsx-Sheet3-Supplementary_Table_3_Classification_of_amino_acid_AA_transporters_at_four_different_subcellular_localizations

Genes (17): SLC1A4, SLC1A3, SLC7A9, SLC6A15, SLC6A20, SLC7A7, SLC38A5, SLC38A2, SLC38A1, SLC7A8, SLC1A7, SLC1A5, SLC6A9, SLC7A11, SLC7A6, SLC7A5, SLC7A10
Column: 41598_2025_6356_MOESM13_ESM.xlsx-Sheet4-Supplementary_Table_3_Classification_of_amino_acid_AA_transporters_at_four_different_subcellular_localizations

Genes (22): SLC1A3, SLC1A7, SLC1A4, SLC7A7, SLC7A11, SLC1A6, SLC6A20, SLC38A2, SLC1A2, SLC1A5, SLC38A3, SLC7A10, SLC7A5, SLC7A8, SLC38A7, SLC38A5, SLC6A15, SLC38A1, SLC6A9, SLC7A6, SLC6A17, SLC7A9
Column: 41598_2025_6356_MOESM13_ESM.xlsx-Sheet5-Supplementary_Table_3_Classification_of_amino_acid_AA_transporters_at_four_different_subcellular_localizations

Paper: PMC12216174
